Paper: PMC12069894 (part 1 of 2)
Gene lists read by software from the paper's tables and supplementary files (Rummagene). Names were converted to human gene symbols, whatever the organism studied; row order is not kept.

Column: mmc2.xlsx-3h_Up-Gene
Genes (268): AADAC ABCA8 ACVR2A ADAMTS15 ADAMTS6 ADD2 ADH1B AGTR1 AMH ANGPTL4 ANKRD37 AOC3 APOB AREG ARHGAP6 ASB4 ASCL1 ASIC4 ASS1 ATF3 ATF4 ATF5 ATOH1 ATOH8 AURKA B3GALT2 B3GNT7 BACH2 BASP1 BEX5 BHLHE40 BRINP1 BTBD3 BTG1 C2CD4A C2CD4B C2CD4D CABP7 CACNA1E CACNB2 CARS1 CCDC150 CGA CHAC1 CHRM4 CHRNA10 CLN8 CNTF COL16A1 COL1A2 CP CPNE8 CREB3L1 CREM CRYAB CUBN CYP27B1 DDIT4 DDN DDR2 DKK1 DLAT DOK3 DRD2 DUSP10 DUSP4 EDAR EDEM3 EGR2 EGR3 ELL2 EPHA4 ESAM ESR1 F3 FAM13B FAM163A FAM222A FERMT3 FGF5 FGF7 FLCN FLRT3 FLVCR2 FMOD FOS FOXD4 FOXO1 FREY1 FST GADD45B GALNT4 GALNTL6 GAREM1 GARIN1A GCH1 GFI1 GJC2 GPANK1 GPR156 GPR3 GPR62 GPR75 GPR83 GPRIN3 HAL HAS2 HERPUD1 HGF HIVEP2 HLX HMCN1 HOPX HS6ST3 HSD3B1 HYPK IFITM10 IGFBP1 IGSF1 IRS2 IRX3 IRX5 ISCA1 ITPR1 KCNG3 KCNK7 KCNV1 KIF3C KIT KLF4 KLF6 KLHL14 KLHL41 LDHA LGALS12 LGR5 LOC102724428 LPIN2 LRAT LRRK2 LRRN3 LY6G5C LZTS1 MECOM MFAP4 MFNG MSMB MT1E MT1X MTARC1 MUC13 MYC MYH15 MYLIP NAMPT NCALD NFIL3 NFKBIZ NHLH1 NOSTRIN NOX4 NPC1L1 NPTX2 NR0B2 NR2F1 NR3C1 NR4A1 NR4A2 NR4A3 NR5A1 NR5A2 NUDT4 NUDT4B OXGR1 PAK3 PAPSS2 PAX6 PCDH12 PCDH8 PCDHGC4 PCP4 PDE10A PDE4D PDK1 PDK4 PER1 PER2 PER3 PHLDA1 PIK3R1 PITX2 PLIN2 PLIN4 PLPP3 POC1B-GALNT4 POPDC3 POU3F1 PRKG2 PTGER3 PTPRN2 PYGM PYY RASD1 RASSF10 RFX6 RGCC RGN RGS16 RGS4 RIMKLA RORA RPS6KA5 RRAGC RXRG SERPINA11 SERPINB8 SFMBT2 SGIP1 SGK1 SH3RF3 SIK1 SIK2 SIK3 SLC18A1 SLC19A2 SLC25A18 SLC26A3 SLC30A1 SLC38A2 SLC5A2 SLC5A7 SLC7A1 SLC7A2 SLCO2A1 SLITRK3 SMIM31 SMIM32 SNCA SOX15 SOX17 SP5 SPOCK2 SQSTM1 SST SYNJ1 SYT4 TACR1 TAS1R3 TBX15 TDRD6 TENT5A TFF1 TINAGL1 TIPARP TMEM217 TNNT2 TREH TSC22D3 TTC39C TUNAR VSIG1 WDR44 ZAP70 ZC3H12C ZIC2 ZIC5 ZNF66 ZNF703

Column: mmc2.xlsx-3h_Up-symbol
Genes (271): AADAC ABCA8 ACVR2A ADAMTS15 ADAMTS6 ADD2 ADH1B AGTR1 AMH ANGPTL4 ANKRD37 AOC3 APOB AREG ARHGAP6 ASB4 ASCL1 ASIC4 ASS1 ATF3 ATF4 ATF5 ATOH1 ATOH8 AURKA B3GALT2 B3GNT7 BACH2 BASP1 BEX5 BHLHE40 BRINP1 BTBD3 BTG1 C2CD4A C2CD4B C2CD4D CABP7 CACNA1E CACNB2 CARS1 CCDC150 CGA CHAC1 CHRM4 CHRNA10 CLN8 CNTF COL16A1 COL1A2 CP CPNE8 CREB3L1 CREM CRYAB CUBN CYP27B1 DDIT4 DDN DDR2 DKK1 DLAT DOK3 DRD2 DSEL DUSP10 DUSP4 EDAR EDEM3 EGR2 EGR3 ELL2 EPHA4 ESAM ESR1 F3 FAM13B FAM163A FAM222A FERMT3 FGF5 FGF7 FLCN FLRT3 FLVCR2 FMOD FOS FOXD4 FOXO1 FREY1 FST GADD45B GALNT4 GALNTL6 GAREM1 GARIN1A GCH1 GFI1 GJC2 GPANK1 GPR156 GPR3 GPR62 GPR75 GPR83 GPRIN3 HAL HAS2 HERPUD1 HGF HIVEP2 HLX HMCN1 HOPX HS6ST3 HSD3B1 HYPK IFITM10 IGFBP1 IGSF1 IRS2 IRX3 IRX5 ISCA1 ITPR1 KCNG3 KCNK7 KCNV1 KIF3C KIT KLF4 KLF6 KLHL14 KLHL41 LDHA LGALS12 LGR5 LPIN2 LRAT LRRK2 LRRN3 LY6G5C LZTS1 MECOM MFAP4 MFNG MSMB MT1E MT1X MTARC1 MUC13 MUC6 MYC MYH15 MYLIP NAMPT NCALD NFIL3 NFKBIZ NHLH1 NOSTRIN NOX4 NPC1L1 NPTX2 NR0B2 NR2F1 NR3C1 NR4A1 NR4A2 NR4A3 NR5A1 NR5A2 NUDT4 NUDT4B OXGR1 PAK3 PAPSS2 PAX6 PCDH12 PCDH8 PCDHGC4 PCP4 PDE10A PDE4D PDK1 PDK4 PER1 PER2 PER3 PHLDA1 PIK3R1 PITX2 PLIN2 PLIN4 PLPP3 POC1B-GALNT4 POPDC3 POU3F1 PRKG2 PTGER3 PTPRN2 PYGM PYY RASD1 RASSF10 RFX6 RGCC RGN RGS16 RGS4 RIMKLA RORA RPS6KA5 RRAGC RXRG SBNO2 SERPINA11 SERPINB8 SFMBT2 SGIP1 SGK1 SH3RF3 SIK1 SIK2 SIK3 SKA1 SLC18A1 SLC19A2 SLC25A18 SLC26A3 SLC30A1 SLC38A2 SLC5A2 SLC5A7 SLC7A1 SLC7A2 SLCO2A1 SLITRK3 SMIM31 SMIM32 SNCA SOX15 SOX17 SP5 SPOCK2 SQSTM1 SST SYNJ1 SYT4 TACR1 TAS1R3 TBX15 TDRD6 TENT5A TFF1 TINAGL1 TIPARP TMEM217 TNNT2 TREH TSC22D3 TTC39C TUNAR VSIG1 WDR44 ZAP70 ZC3H12C ZIC2 ZIC5 ZNF66 ZNF703

Column: mmc2.xlsx-3h_Down-Gene
Genes (331): ABCC3 ABHD16B ACAP1 ACKR3 ACSS1 ACTA1 ACTA2 ACTC1 ACTG2 ADAMTS5 ADM ADRA1D AFAP1L2 AJUBA AKAP12 AKAP3 ALOX12 AMOTL2 ANKRD1 ANKRD33B ANKRD34A ANXA9 APLN APOBEC2 ARHGAP23 ARHGAP24 ARHGAP30 ARHGDIB ARHGEF17 ARRDC3 ARRDC4 ARSJ ASB16 ASXL3 BANK1 BARD1 BDKRB1 BFAR BIVM BLACAT1 BLNK BMP2 BMP4 BOLA1 BTBD8 C11orf71 C16orf86 C17orf100 C17orf113 C19orf73 C1GALT1C1L C1orf116 C2orf81 C6orf118 C7orf25 CALHM3 CAPSL CATIP CAVIN1 CBLN2 CBR4 CCL2 CCN1 CCN2 CD248 CDKN2C CDPF1 CEBPD CELF4 CELF5 CEP57L1 CER1 CETN3 CFAP263 CFAP43 CFAP53 CFAP65 CHD9NB CLRN3 CNGA4 CNN1 CNTNAP5 COL11A1 COL8A1 CPLANE2 CRB2 CSF1 CXCL1 CXCL2 CXCL3 CXCL6 CXCL8 CYP1B1 CYP39A1 DCLK1 DDX60 DEMA1 DLC1 DMBX1 DNAH8 DNAH9 DNAI1 DNAI7 DRC7 DUSP19 ECHDC3 EDN1 EFNB1 EHHADH EMILIN1 EML2 ENC1 ENKUR ENTPD8 EPS8L1 EPX ERMN EVA1A FAM110C FAM13C FAM167B FBXL16 FBXO46 FGD3 FHL2 FIGN FILIP1 FILIP1L FOXD2 FOXJ1 FRMD4A FZD2 FZD8 GABRA1 GABRB1 GALNT15 GAPDHS GAS1 GBP3 GNG2 GRHL3 GUCY1A1 GVQW3 HEATR4 HOXB2 HOXB4 HRH2 HSFX1 HTR1E ID1 ID3 ID4 IFI6 IFIT1 IFIT3 IFIT5 IFT70B IGFN1 ISX ITGA4 ITPKB ITPRIP JADE2 JPH2 JRKL KAZALD1 KCNA5 KCND2 KCNJ8 KCNMA1 KCTD1 KLF7 KLHDC1 KLHDC7A KLLN KRT4 L1TD1 LAMA2 LAMB3 LCN12 LENG9 LIMS2 LIPT2 LMOD1 LMX1B LRFN1 LTB LYPD1 MAB21L4 MAN1C1 MAP3K1 MEOX1 MLH3 MPP4 MRFAP1L2 MUC19 MYCN MYZAP NCAM2 NDP NEXN NFATC2 NHLRC1 NPPB NPY NR1I2 NTN4 NTNG2 NUAK1 NUAK2 NUDT12 NUDT18 NXPH2 OSGEPL1 OXLD1 PAQR8 PCDHA1 PCDHA2 PCDHA3 PCDHA8 PCDHB4 PCDHB6 PCDHGA1 PDGFB PDZD7 PF4 PHLDA3 PIK3IP1 PIM1 PITX1 PKHD1 PLEKHF1 PLPP6 PNMA8B POPDC2 PPP1R3C PRCD PRIMA1 PRKCH PROCA1 PRR15L PSMB3 PTCD2 PWWP3B PYROXD2 RAG1 RARG RASSF9 RBM43 RGS3 RIMBP3B RNASEL RPP25L RPRM RUMY2 SAMD9 SFT2D3 SFXN3 SH3BGR SIM1 SKIDA1 SLC15A2 SLC22A15 SLC45A3 SLC60A1 SMAD6 SMAD7 SNCAIP SPAG8 SPATA32 SPDYE10 SPIB SPMIP8 SPOCK1 SPTSSB SRPK3 SRY SSPN SSTR3 ST3GAL5 STARD5 STOX2 SULT1E1 SYBU SYDE1 SYNPO SYT15B SYTL4 TAGLN TBX20 TCEANC2 TCERG1L TGFB1I1 THBS1 THNSL1 TMEFF2 TMEM121 TMEM187 TMEM200B TMEM232 TMEM265 TNFAIP3 TNR TRAM1L1 TRHDE TRIM34 TRIM45 TRIM46 TRMT1L TSSK6 TTC23L TTC6 TXNIP UQCRHL USP2 VGLL3 WDR88 WNT16 WNT2B WNT8B XKR5 ZNF135 ZNF25 ZNF441 ZNF488 ZNF512 ZNF514 ZNF559-ZNF177 ZNF827 ZNF879 ZSCAN23

Column: mmc2.xlsx-3h_Down-symbol
Genes (341): ABCC3 ABCC6 ABHD16B ACAP1 ACKR3 ACSS1 ACTA1 ACTA2 ACTC1 ACTG2 ADAMTS5 ADM ADRA1D AFAP1L2 AGER AJUBA AKAP12 AKAP3 ALOX12 AMOTL2 ANKRD1 ANKRD33B ANKRD34A ANXA9 APLN APOBEC2 ARHGAP23 ARHGAP24 ARHGAP30 ARHGDIB ARHGEF17 ARRDC3 ARRDC4 ARSJ ASB16 ASXL3 BANK1 BARD1 BDKRB1 BFAR BIVM BLNK BMP2 BMP4 BOLA1 BTBD8 C11orf71 C16orf86 C17orf100 C17orf113 C19orf73 C1GALT1C1L C1orf116 C2orf81 C6orf118 C7orf25 CALHM3 CAPSL CATIP CAVIN1 CBLN2 CBR4 CCL2 CCN1 CCN2 CD248 CDKN2C CDPF1 CEBPD CELF4 CELF5 CEP57L1 CER1 CETN3 CFAP263 CFAP43 CFAP53 CFAP65 CLRN3 CNGA4 CNN1 CNTNAP5 COL11A1 COL8A1 CPLANE2 CRB2 CSF1 CXCL1 CXCL2 CXCL3 CXCL6 CXCL8 CYP1B1 CYP39A1 DAXX DCLK1 DDX39B DDX60 DEMA1 DLC1 DMBX1 DNAH8 DNAH9 DNAI1 DNAI7 DRC7 DUSP19 ECHDC3 EDN1 EFNB1 EHHADH EMILIN1 EML2 ENC1 ENKUR ENTPD8 EPS8L1 EPX ERMN EVA1A FAM110C FAM13C FAM167B FBXL16 FBXO46 FGD3 FHL2 FIGN FILIP1 FILIP1L FOXD2 FOXJ1 FRMD4A FZD2 FZD8 GABRA1 GABRB1 GALNT15 GAPDHS GAS1 GBP3 GNG2 GRHL3 GUCY1A1 GVQW3 HCN3 HEATR4 HOXB2 HOXB4 HRH2 HSD17B8 HSFX1 HTR1E ID1 ID3 ID4 IFI6 IFIT1 IFIT3 IFIT5 IGFN1 ISX ITGA4 ITPKB ITPRIP JADE2 JPH2 JRKL KAZALD1 KCNA5 KCND2 KCNJ8 KCNMA1 KCTD1 KLF7 KLHDC1 KLHDC7A KLLN KRT4 L1TD1 LAMA2 LAMB3 LCN12 LENG1 LENG9 LIMS2 LIPT2 LMOD1 LMX1B LRFN1 LTB LYPD1 MAB21L4 MAN1C1 MAP3K1 MEOX1 MLH3 MPP4 MSL3B MUC19 MYCN MYZAP NCAM2 NDP NEXN NFATC2 NHLRC1 NPPB NPY NR1I2 NTN4 NTNG2 NUAK1 NUAK2 NUDT12 NUDT18 NXPH2 OSGEPL1 OXLD1 PAQR8 PCDHA1 PCDHA2 PCDHA3 PCDHA8 PCDHB4 PCDHB6 PCDHGA1 PDGFB PDZD7 PF4 PHLDA3 PIK3IP1 PIM1 PITX1 PKHD1 PLEKHF1 PLPP6 PNMA8B POLR1H POPDC2 PPP1R18 PPP1R3C PRCD PRIMA1 PRKCH PROCA1 PRPF31 PRR15L PSMB3 PTCD2 PWWP3B PYROXD2 RAG1 RARG RASSF9 RBM43 RGS3 RIMBP3B RNASEL RPP25L RPRM RUMY2 SAMD9 SFT2D3 SFXN3 SH3BGR SIM1 SINHCAF SKIDA1 SLC15A2 SLC22A15 SLC45A3 SLC60A1 SMAD6 SMAD7 SNCAIP SPAG8 SPATA32 SPIB SPMIP8 SPOCK1 SPTSSB SRPK3 SRY SSPN SSTR3 ST3GAL5 STARD5 STOX2 SULT1E1 SYBU SYDE1 SYNPO SYTL4 TAGLN TBX20 TCEANC2 TCERG1L TGFB1I1 THBS1 THNSL1 TMEFF2 TMEM121 TMEM187 TMEM200B TMEM232 TMEM265 TNFAIP3 TNR TRAM1L1 TRHDE TRIM34 TRIM45 TRIM46 TRMT1L TRMT9B TSSK6 TTC23L TTC6 TXNIP UBR7 UQCRHL USP2 VASN VGLL3 WDR88 WNT16 WNT2B WNT8B XKR5 ZNF135 ZNF25 ZNF311 ZNF441 ZNF488 ZNF512 ZNF514 ZNF559-ZNF177 ZNF827 ZNF879 ZSCAN23

Column: mmc2.xlsx-6h_Up-Gene
Genes (374): ABHD3 ACBD7 ACTR3C ACVR2A ADAMTS6 ADGRG5 ADH1A ADH1B ADH1C ADH6 ADRA2A AGTR1 AKR1D1 AMER3 ANGPTL4 ANKRD44 ANO3 APOB AR AREG ARID5B ARK2C ASB4 ASCL1 ASCL2 ASCL5 ASS1 ATOH1 ATOH8 ATP2B1 ATP6V0A2 B3GALT2 B3GNT7 BASP1 BEX5 BHLHE40 BIK BMP3 BMPR1B BRAF BRINP1 BRINP2 BTBD3 BTG1 C1QL3 C1orf21 CABLES1 CABP7 CACNB2 CARMIL1 CARS1 CASZ1 CAVIN4 CCNJL CDH10 CDH7 CDH9 CDK5R1 CGA CHAC1 CHRM3 CIROZ CNKSR3 CNTF CNTFR CP CPNE8 CREB3L1 CRYAB DAB1 DCX DDIT4 DDN DKK1 DLAT DLL4 DOK3 DOK4 DRD2 DUSP4 EDAR EDEM3 EDN3 EGFR EGR2 EGR3 ELL2 ELOVL2 ELOVL4 EPHA4 ESAM F3 FAM131C FAM13B FAM163A FAM222A FAR2 FBXL13 FERMT3 FGF7 FGL1 FHL1 FLCN FNDC3B FOXA3 FOXD4 FOXD4L1 FOXJ3 FOXO1 FOXO3B FOXP1 FOXP2 FST FUT5 G0S2 GADD45B GALNT4 GALNTL6 GAREM1 GATA4 GATA5 GCKR GCNT1 GDNF GJC2 GLYATL1 GLYATL2 GMPR GNMT GPR146 GPR35 GPR62 GPRIN3 GREM2 GRIK3 GUCY2C H2BC11 H2BC18 H2BC6 H3C6 HAS2 HGF HLA-DRB5 HLX HOPX HOXC5 HS6ST3 HYPK IFITM10 IGFBP1 IGFBP3 IL11 INHBB INSIG2 INSM1 IRS4 IRX3 IRX5 ISCA1 ITPR1 ITPRIPL1 JAKMIP2 KANK3 KCNH5 KCNV1 KIAA0825 KIF3C KISS1 KIT KLHL14 KRTAP5-2 LDHA LGALS12 LGR5 LGR6 LOC102724428 LPIN2 LRAT LRFN5 LRIG3 LRRC31 LRRC4 LRRN3 LYSMD2 LYZ LZTS1 MAFB MAN1A1 MAPK4 MBNL3 MECOM MET MEX3B MFAP3L MMP10 MMP16 MSC MSMB MT1E MT1F MT1G MT1X MT2A MTARC1 MTHFD2 MTTP MTUS1 MUC13 MUC20 MX2 MYB MYC MYOCD NCALD NEFL NEUROG3 NHLH1 NIBAN1 NKAIN4 NKD1 NKX2-2 NKX3-1 NOSTRIN NOX4 NPFFR2 NPTX2 NPY1R NR0B1 NR0B2 NR2F1 NR2F2 NR3C1 NR4A2 NR5A1 NUDT4 NUDT4B OSR1 OXGR1 PACSIN1 PAK3 PAK5 PAPPA2 PAPSS2 PAX6 PCDH11Y PCP4 PCSK1 PCSK2 PDE10A PDE4D PDK1 PDK4 PEG10 PERCC1 PHLDA1 PHYHIPL PIK3R1 PIRT PLCXD3 PLIN2 PLPP3 POPDC3 POU3F1 PRKG2 PSPC1 PTGER3 PYY RASD1 RASSF10 RBM3 REG3A RFX6 RGCC RGN RGS16 RGS17 RGS4 RHOBTB1 RIMKLA RORA RTN4R RXRG SAMD5 SCG2 SEMA3A SEMA6A SERPINA11 SERPINB9 SERTM1 SFMBT2 SFTPB SGIP1 SGK1 SGPP2 SH3GL2 SH3RF3 SI SIK1 SIK2 SIK3 SIPA1L2 SKOR2 SLC12A2 SLC18A1 SLC20A1 SLC25A12 SLC26A3 SLC26A4 SLC2A1 SLC30A1 SLC38A3 SLC38A4 SLC45A2 SLC5A2 SLC5A7 SLC6A12 SLC7A1 SLC7A2 SLCO5A1 SLITRK3 SLITRK4 SMIM22 SMIM31 SMIM32 SNAP25 SNCA SOAT1 SOX17 SP5 SPDEF SPMIP1 SPOCK2 SPX SQSTM1 SST SSTR1 ST6GALNAC5 SUSD5 SYNE1 SYT4 SYT6 TAMALIN TAS1R3 TCEAL2 TCF21 TENM3 TENT5A TFF1 TINAGL1 TIPARP TLE3 TMED6 TMEM163 TMEM220 TMEM229A TMPPE TNNT2 TOX TREH TTC39C TUBB3 TUNAR UBE2QL1 UCN2 VSIG1 VWC2 XKR4 ZBTB2 ZFPM2 ZIC2 ZNF17 ZNF232 ZNF521 ZNF703

Column: mmc2.xlsx-6h_Up-symbol
Genes (379): ABHD3 ACBD7 ACTR3C ACVR2A ADAMTS6 ADGRG5 ADH1A ADH1B ADH1C ADH6 ADRA2A AGTR1 AKR1D1 AMER3 ANGPTL4 ANKRD44 ANO3 APOB AR AREG ARID5B ARK2C ASB4 ASCL1 ASCL2 ASCL5 ASS1 ATOH1 ATOH8 ATP2B1 ATP6V0A2 B3GALT2 B3GNT7 BASP1 BEX5 BHLHE40 BIK BMP3 BMPR1B BRAF BRINP1 BRINP2 BTBD3 BTG1 C1QL3 C1orf21 CABLES1 CABP7 CACNB2 CARMIL1 CARS1 CASZ1 CAVIN4 CCNJL CDH10 CDH7 CDH9 CDK5R1 CGA CHAC1 CHRM3 CIROZ CNKSR3 CNTF CNTFR CP CPNE8 CREB3L1 CRYAB DAB1 DCX DDIT4 DDN DKK1 DLAT DLL4 DOK3 DOK4 DRD2 DSEL DUSP4 EDAR EDEM3 EDN3 EGFR EGR2 EGR3 ELL2 ELOVL2 ELOVL4 EPHA4 ESAM F3 FAM131C FAM13B FAM163A FAM20C FAM222A FAR2 FBXL13 FERMT3 FGF7 FGL1 FHL1 FLCN FNDC3B FOXA3 FOXD4 FOXD4L1 FOXJ3 FOXO1 FOXO3B FOXP1 FOXP2 FST FUT5 G0S2 GADD45B GALNT4 GALNTL6 GAREM1 GATA4 GATA5 GCKR GCNT1 GDNF GJC2 GLYATL1 GLYATL2 GMPR GNMT GPR146 GPR35 GPR62 GPRIN3 GREM2 GRIK3 GUCY2C H2BC11 H2BC18 H2BC6 H3C6 HAS2 HGF HLA-DRB5 HLX HOPX HOXC5 HS6ST3 HYPK IFITM10 IGFBP1 IGFBP3 IL11 INHBB INSIG2 INSM1 IRS4 IRX3 IRX5 ISCA1 ITPR1 ITPRIPL1 JAKMIP2 KANK3 KANSL1 KCNH5 KCNV1 KIAA0825 KIF3C KISS1 KIT KLHL14 KRTAP5-2 LDHA LGALS12 LGR5 LGR6 LPIN2 LRAT LRFN5 LRIG3 LRRC31 LRRC4 LRRN3 LY6G5C LYSMD2 LYZ LZTS1 MAFB MAN1A1 MAPK4 MBNL3 MECOM MET MEX3B MFAP3L MMP10 MMP16 MSC MSMB MT1E MT1F MT1G MT1X MT2A MTARC1 MTHFD2 MTTP MTUS1 MUC13 MUC20 MX2 MYB MYC MYOCD NCALD NEFL NEUROG3 NHLH1 NIBAN1 NKAIN4 NKD1 NKX2-2 NKX3-1 NOSTRIN NOX4 NPFFR2 NPTX2 NPY1R NR0B1 NR0B2 NR2F1 NR2F2 NR3C1 NR4A2 NR5A1 NUDT4 NUDT4B OSR1 OXGR1 PACSIN1 PAK3 PAK5 PAPPA2 PAPSS2 PAX6 PCDH11Y PCP4 PCSK1 PCSK2 PDE10A PDE4D PDK1 PDK4 PEG10 PERCC1 PHLDA1 PHYHIPL PIK3R1 PIRT PLCXD3 PLIN2 PLPP3 POPDC3 POU3F1 PRKG2 PSPC1 PTGER3 PYY RASD1 RASSF10 RBM3 REG3A RFX6 RGCC RGN RGS16 RGS17 RGS4 RHOBTB1 RIMKLA RORA RTN4R RXRG SALL3 SAMD5 SCG2 SEMA3A SEMA6A SERPINA11 SERPINB9 SERTM1 SFMBT2 SFTPB SGIP1 SGK1 SGPP2 SH3GL2 SH3RF3 SI SIK1 SIK2 SIK3 SIPA1L2 SKA1 SKOR2 SLC12A2 SLC18A1 SLC20A1 SLC25A12 SLC26A3 SLC26A4 SLC2A1 SLC30A1 SLC38A3 SLC38A4 SLC45A2 SLC5A2 SLC5A7 SLC6A12 SLC7A1 SLC7A2 SLCO5A1 SLITRK3 SLITRK4 SMIM22 SMIM31 SMIM32 SNAP25 SNCA SOAT1 SOX17 SP5 SPDEF SPMIP1 SPOCK2 SPX SQSTM1 SST SSTR1 ST6GALNAC5 SUSD5 SYNE1 SYT4 SYT6 TAMALIN TAS1R3 TCEAL2 TCF21 TENM3 TENT5A TFF1 TINAGL1 TIPARP TLE3 TMED6 TMEM163 TMEM220 TMEM229A TMPPE TNNT2 TOX TREH TTC39C TUBB3 TUNAR UBE2QL1 UCN2 VSIG1 VWC2 XKR4 ZBTB2 ZFPM2 ZIC2 ZNF17 ZNF232 ZNF521 ZNF703

Column: mmc2.xlsx-6h_Down-Gene
Genes (579): ABCB11 ABCC1 ABCC3 ACAP1 ACBD4 ACCS ACKR3 ACSS1 ACTA1 ACTA2 ACTC1 ACTG2 ACYP1 ADAM19 ADAM8 ADAMTS5 ADAMTSL2 ADAMTSL5 ADGRF3 ADM ADRA1D AFAP1L2 AGBL2 AHNAK AJAP1 AJUBA AKAP12 ALPK1 ALPK2 ALS2CL AMOTL2 AMY2B ANKRD1 ANKRD33B ANKRD34A ANKS6 ANXA3 ANXA9 APBB1IP APLN APOBEC3D APOL2 AQP4 ARHGAP23 ARHGAP24 ARHGDIB ARHGEF17 ARHGEF25 ARL14 ARMC3 ARRDC4 ARSJ ASB2 BARD1 BICC1 BIVM BLNK BMP2 BNIP5 BOLA1 BTBD7 BTBD8 BTN3A1 BTN3A2 BTN3A3 C10orf143 C11orf65 C11orf71 C11orf97 C16orf86 C17orf100 C17orf113 C19orf73 C1GALT1C1L C1QTNF3 C1orf116 C3orf18 C6orf118 C6orf163 C7orf57 CALN1 CAPN13 CAPN3 CAPRIN2 CASP10 CASTOR1 CAVIN1 CBLN2 CBX7 CCDC122 CCDC14 CCDC148 CCDC180 CCDC191 CCDC24 CCDC33 CCDC61 CCDC7 CCHCR1 CCL2 CCL27 CCN1 CCN2 CD72 CDKL5 CDKN2C CEBPD CELF4 CEMIP CETN3 CFAP53 CFAP70 CFAP91 CHAD CHD9NB CHRFAM7A CHST15 CIDEB CLEC2D CNBD2 CNGA1 CNGA4 CNGB1 CNN1 CNTNAP2 CNTNAP5 CPED1 CRB2 CRYGS CSF3R CTF1 CX3CL1 CXCL1 CXCL10 CXCL2 CXCL3 CXCL6 CXCL8 CYBRD1 CYP1B1 DAB2 DDAH1 DDX60 DEF6 DENND3 DEPDC4 DHRS11 DHRS2 DIAPH3 DLC1 DLX3 DMBX1 DNAH5 DNAH6 DNAH8 DNAI1 DNAI7 DNAJB13 DNM3 DOC2A DPF3 DRC1 DRC10 DRC7 DUSP19 DZIP3 EAF2 ECHDC3 EDN1 EEPD1 EFCAB13 EFNB1 EFS EML2 ENC1 EPB41L1 EPCIP EPHX2 EPN3 EPS8L1 EPSTI1 ERICH5 FAHD2A FAM110C FAM156A FAM156B FAM47E FAT3 FAT4 FBXL16 FBXL8 FBXO15 FBXO24 FCHSD1 FES FGD3 FGFR3 FHL2 FIBIN FILIP1 FILIP1L FLNC FMC1 FOXD2 FRMD4A FYB2 GABRA1 GAPDHS GAS7 GBP1 GBP2 GGACT GIPR GLIPR1 GLP1R GNB3 GNRH1 GOLGA8R GPBAR1 GPR162 GPR39 GPRASP2 GRAMD1C GRHL3 GRID2IP GRM4 GSAP HBEGF HERC6 HES7 HEYL HIBCH HIF3A HMSD HSFX1 HSPA2 ID1 ID3 ID4 IFIH1 IFIT1 IFT172 IGFL4 IKBKE INPP5D INTS3 IQCJ-SCHIP1 IQSEC2 IRAG1 IRF7 ISX ITGB6 JPH2 KANK4 KAZALD1 KCNA5 KCNC3 KCNIP2 KCNJ15 KCNJ3 KCNK3 KCNS3 KIFC3 KLHDC1 KLHDC7A KLHDC9 KLHL3 KLHL5 KMO KNDC1 KRT18 KRT4 KYAT1 L1TD1 L3MBTL1 LACC1 LAMA5 LAMB4 LATS2 LAYN LCAT LCN12 LDB3 LENG8 LEPR LGALS9 LHFPL5 LIMS2 LIN7B LMCD1 LMO2 LMOD1 LNP1 LPCAT4 LRFN1 LRRC43 LRRC7 LTB LTBP4 LYRM9 MAB21L4 MAML2 MAML3 MAN1C1 MAOA MAP3K1 MAP3K20 MATN1 MBNL2 MDGA1 MED12L METTL27 MICALL2 MMRN2 MOB3B MRGPRF MROH6 MSRB3 MUC19 MYCN MYEOV MYLK3 MYORG MYT1 MYZAP NABP1 NAIP NCF2 NDP NEXMIF NEXN NFATC2 NLRC4 NLRX1 NMI NMRK1 NNMT NOL3 NOS1AP NPPB NPR1 NR1I2 NRIP2 NTN4 NUAK2 NUDT13 NUTM2G NXF2 NXNL2 NXPH2 OAS3 ODAD1 OMA1 OPRL1 OR2I1 OSBPL3 OSBPL5 OVCH2 OXTR P2RX6 PAQR8 PAQR9 PARP9 PAWR PCDH15 PCDH7 PCDHA1 PCDHA3 PCDHB6 PDGFB PDGFRB PDZD7 PEX11G PGM5 PHLDA3 PHLDB2 PIK3AP1 PIK3IP1 PIM1 PIP5K1B PJVK PKHD1 PKNOX2 PKP4 PLS3 PNISR PNMA8B POLR3GL POU2AF3 PPFIA4 PPM1J PPP1R12B PPP1R1B PRAG1 PRCD PRIMA1 PRKCH PRKCQ PROCA1 PROM2 PRRT2 PRSS16 PRX PSMB3 PTPRCAP PTX3 PWWP3B PXMP4 PYROXD2 RAB40A RAET1E RAG1 RASGRP2 RASSF4 RASSF9 RBM11 RBM43 RBM44 RCAN1 RDH16 RLN2 RMDN2 RNASEL RNF182 RNF207 ROM1 ROPN1L RUNX2 RUSC2 SAMD11 SAMD4A SAP25 SAXO4 SCNN1G SDHAF4 SEMA3B SERPINA10 SFT2D3 SFXN3 SGK2 SGMS2 SH3TC1 SH3TC2 SHANK3 SIDT1 SIPA1 SLC15A2 SLC16A14 SLC16A5 SLC16A8 SLC17A3 SLC17A8 SLC22A15 SLC25A27 SLC25A35 SLC26A9 SLC28A3 SLC2A10 SLC34A2 SLC45A3 SLC46A3 SLC60A1 SLFN13 SMAD7 SMPD3 SNCAIP SORBS1 SOSTDC1 SP100 SP110 SPAG6 SPAG8 SPATA17 SPATA18 SPATA32 SPATA6 SPEF2 SPEG SPHKAP SPIB SPIN2A SPMIP8 SPRY3 SPSB4 SPTSSB SQOR SRSF5 SRY SSPN ST3GAL5 STARD5 STAT1 STAT4 STOM STX1B STYK1 SULT1A2 SULT1C4 SYBU SYNPO SYT15B SYTL3 SYTL4 TAGLN TBC1D2 TBC1D26 TBCK TBX20 TBX6 TCERG1L TCP11X2 TEAD1 TGFB1I1 THBS1 TIPE1 TLL1 TLN2 TMEM121 TMEM187 TMEM200B TMEM229B TMEM265 TMEM35B TMEM42 TMEM91 TMPRSS3 TNFAIP2 TNFAIP3 TNFRSF11B TNFSF10 TNFSF4 TNS1 TPM1 TRAF1 TRAF5 TRAM1L1 TRANK1 TRIM3 TRIM34 TRIM45 TRIM63 TRPV4 TRPV6 TSPAN18 TSPAN2 TTC16 TTC23L TTC29 TUBB6 TXNIP UNC5B UNC5CL UPK3BL1 USP2 VCL VGLL1 VGLL3 VSIR WDR27 WDR86 WDR88 WNT16 WNT2B WNT7B WWC2 XKR5 YPEL3 ZBBX ZCWPW1 ZCWPW2 ZDHHC11B ZHX1-C8orf76 ZNF25 ZNF441 ZNF488 ZNF536 ZNF560 ZNF717 ZNF83

Column: mmc2.xlsx-6h_Down-symbol
Genes (603): ABCB11 ABCC1 ABCC3 ACAP1 ACBD4 ACCS ACKR3 ACSS1 ACTA1 ACTA2 ACTC1 ACTG2 ACYP1 ADAM19 ADAM8 ADAMTS12 ADAMTS5 ADAMTSL2 ADAMTSL5 ADGRF3 ADM ADRA1D AFAP1L2 AGBL2 AGER AHNAK AJAP1 AJUBA AKAP12 ALPK1 ALPK2 ALS2CL AMOTL2 AMY2B ANKRD1 ANKRD33B ANKRD34A ANKS6 ANXA3 ANXA9 APBB1IP APLN APOBEC3D APOL2 AQP4 ARHGAP23 ARHGAP24 ARHGDIB ARHGEF17 ARHGEF25 ARL14 ARMC3 ARRDC4 ARSJ ASB2 ATAT1 AZU1 BAG6 BARD1 BICC1 BIVM BLNK BMP2 BNIP5 BOLA1 BTBD7 BTBD8 BTN3A1 BTN3A2 BTN3A3 C10orf143 C11orf65 C11orf71 C11orf97 C16orf86 C17orf100 C17orf113 C19orf73 C1GALT1C1L C1QTNF3 C1orf116 C3orf18 C6orf118 C6orf163 C7orf57 CALN1 CAPN13 CAPN3 CAPRIN2 CASP10 CASTOR1 CAVIN1 CBLN2 CBX7 CCDC122 CCDC14 CCDC148 CCDC180 CCDC191 CCDC24 CCDC33 CCDC61 CCDC7 CCHCR1 CCL2 CCL27 CCN1 CCN2 CD72 CDC42EP5 CDKL5 CDKN2C CEBPD CELF4 CEMIP CETN3 CFAP53 CFAP70 CFAP91 CHAD CHRFAM7A CHST15 CIDEB CLEC2D CLIC1 CNBD2 CNGA1 CNGA4 CNGB1 CNN1 CNTNAP2 CNTNAP5 CPED1 CRB2 CRYGS CSF3R CTF1 CX3CL1 CXCL1 CXCL10 CXCL2 CXCL3 CXCL6 CXCL8 CYBRD1 CYP1B1 DAB2 DDAH1 DDAH2 DDX60 DEF6 DENND3 DEPDC4 DET1 DHRS11 DHRS2 DIAPH3 DLC1 DLX3 DMBX1 DNAH5 DNAH6 DNAH8 DNAI1 DNAI7 DNAJB13 DNM3 DOC2A DPF3 DRC1 DRC10 DRC7 DUSP19 DZIP3 EAF2 ECHDC3 EDN1 EEPD1 EFCAB13 EFNB1 EFS EML2 ENC1 EPB41L1 EPCIP EPHX2 EPN3 EPS8L1 EPSTI1 ERICH5 FAHD2A FAM110C FAM156A FAM156B FAM47E FAN1 FAT3 FAT4 FBXL16 FBXL8 FBXO15 FBXO24 FCHSD1 FES FGD3 FGFR3 FHL2 FIBIN FILIP1 FILIP1L FLNC FMC1 FOXD2 FRMD4A FYB2 GABRA1 GAPDHS GAS7 GBP1 GBP2 GGACT GIPR GLIPR1 GLP1R GNB3 GNRH1 GOLGA8N GOLGA8R GPBAR1 GPR162 GPR39 GPRASP2 GRAMD1C GRHL3 GRID2IP GRM4 GSAP HBEGF HERC6 HES7 HEYL HIBCH HIF3A HMSD HSFX1 HSPA1L HSPA2 ID1 ID3 ID4 IFIH1 IFIT1 IFT172 IGFL4 IGSF6 IKBKE INPP5D INTS3 IQSEC2 IRAG1 IRF7 ISX ITGB6 JPH2 KANK4 KAZALD1 KCNA5 KCNC3 KCNIP2 KCNJ15 KCNJ3 KCNK3 KCNS3 KIFC1 KIFC3 KLHDC1 KLHDC7A KLHDC9 KLHL3 KLHL5 KMO KNDC1 KRT18 KRT4 KYAT1 L1TD1 L3MBTL1 LACC1 LAMA5 LAMB4 LATS2 LAYN LCAT LCN12 LDB3 LENG8 LEPR LGALS9 LHFPL5 LIMS2 LIN7B LMCD1 LMO2 LMOD1 LNP1 LPCAT4 LRFN1 LRRC43 LRRC7 LSS LTB LTBP4 LYRM9 MAB21L4 MAML2 MAML3 MAN1C1 MAOA MAP3K1 MAP3K20 MATN1 MBNL2 MDGA1 MED12L METTL27 MICALL2 MMRN2 MOAP1 MOB3B MRGPRF MROH6 MSRB3 MUC19 MYCN MYEOV MYLK3 MYORG MYT1 MYZAP NABP1 NAIP NCF2 NDP NEXMIF NEXN NFATC2 NLRC4 NLRX1 NMI NMRK1 NNMT NOL3 NOS1AP NPPB NPR1 NR1I2 NRIP2 NTN4 NUAK2 NUDT13 NUTM2G NXF2 NXNL2 NXPH2 OAS3 OCA2 ODAD1 OMA1 OPRL1 OSBPL3 OSBPL5 OVCH2 OXTR P2RX6 PAQR8 PAQR9 PARP9 PAWR PCDH15 PCDH7 PCDHA1 PCDHA3 PCDHB6 PDGFB PDGFRB PDZD7 PEX11G PGM5 PHLDA3 PHLDB2 PIK3AP1 PIK3IP1 PIM1 PIP5K1B PJVK PKHD1 PKNOX2 PKP4 PLS3 PNISR PNMA8B POLR3GL POU2AF3 PPFIA4 PPM1J PPP1R12B PPP1R18 PPP1R1B PPP4R4 PPT2 PRAG1 PRCD PRIMA1 PRKCH PRKCQ PROCA1 PROM2 PRRT2 PRSS16 PRX PSMB3 PTPRCAP PTX3 PWWP3B PXMP4 PYROXD2 RAB40A RAET1E RAG1 RASGRP2 RASSF4 RASSF9 RBM11 RBM43 RBM44 RCAN1 RDH16 RDM1 RLN1 RMDN2 RNASEL RNF182 RNF207 ROM1 ROPN1L RUNX2 RUSC2 SAMD11 SAMD4A SAP25 SAXO4 SCHIP1 SCNN1G SDHAF4 SEMA3B SERPINA10 SFT2D3 SFXN3 SGK2 SGMS2 SH3TC1 SH3TC2 SHANK3 SIDT1 SIPA1 SLC15A2 SLC16A14 SLC16A5 SLC16A8 SLC17A3 SLC17A8 SLC22A15 SLC25A27 SLC25A35 SLC26A9 SLC28A3 SLC2A10 SLC34A2 SLC35D2 SLC45A3 SLC46A3 SLC60A1 SLFN13 SMAD7 SMPD3 SNCAIP SORBS1 SOSTDC1 SP100 SP110 SPAG6 SPAG8 SPATA17 SPATA18 SPATA32 SPATA6 SPEF2 SPEG SPHKAP SPIB SPIN2A SPMIP8 SPRY3 SPSB4 SPTSSB SQOR SRSF5 SRY SSPN ST3GAL5 STARD5 STAT1 STAT4 STOM STX1B STYK1 SULT1A2 SULT1C4 SYBU SYNPO SYTL3 SYTL4 TAGLN TAP2 TBC1D2 TBC1D26 TBCK TBX20 TBX6 TCERG1L TCP11X2 TEAD1 TGFB1I1 THBS1 TIPE1 TLL1 TLN2 TMEM121 TMEM187 TMEM200B TMEM229B TMEM265 TMEM35B TMEM42 TMEM91 TMPRSS3 TNFAIP2 TNFAIP3 TNFRSF11B TNFSF10 TNFSF4 TNS1 TPM1 TRAF1 TRAF5 TRAM1L1 TRANK1 TRIM3 TRIM34 TRIM45 TRIM63 TRPV4 TRPV6 TSPAN18 TSPAN2 TTC16 TTC23L TTC29 TUBB6 TXNIP UBR7 UNC5B UNC5CL UPK3B UPK3BL1 USP2 VASN VCL VGLL1 VGLL3 VSIR WDR27 WDR86 WDR88 WNT16 WNT2B WNT7B WWC2 XKR5 YPEL3 ZBBX ZCWPW1 ZCWPW2 ZDHHC11B ZHX1-C8orf76 ZNF25 ZNF441 ZNF488 ZNF536 ZNF560 ZNF717 ZNF761 ZNF83

Column: mmc2.xlsx-12h_Up-Gene
Genes (563): ABCA4 ABLIM3 ACBD7 ADAM28 ADAMTS9 ADARB2 ADD2 ADGRB3 ADH1A ADH1B ADH6 AFF2 AGR3 AKR1B10 AKR1C1 AKR1C2 AKR1C3 AKR1D1 ALCAM ALDH1A3 ALX1 AMACR AMER3 ANKRD65 APCDD1 APOB AR ARC ARHGAP9 ARHGEF15 ARL4A ASB4 ASCL1 ASCL2 ASIC4 ASS1 ATOH1 B3GALT1 B3GALT2 BCL11A BEND6 BEX5 BIK BMP3 BMP5 BMP7 BRCA2 BTN1A1 C14orf132 C1QL1 C1QL3 C1orf21 CABLES1 CABP7 CACNA1E CACNG4 CADM3 CALB2 CAMK1G CAMK4 CAPN6 CCDC69 CCDC87 CD200 CD247 CDCP1 CDH10 CDH13 CDH22 CDH7 CDH9 CDKN1A CEACAM6 CEBPA CEND1 CENPF CFAP107 CFAP47 CFH CGA CHGB CHRM3 CHRNA3 CHRNA5 CHRNB4 CIROZ CLDN18 CLN8 CLXN CNR1 CNTFR COL17A1 COL3A1 COL4A4 COL5A2 COLEC12 CORIN CPA4 CPNE8 CRABP2 CREB3L1 CRH CRMP1 CROT CRTAC1 CXCL12 CXCR4 CYRIA DAB1 DACT2 DCC DCLK1 DCX DDIT4 DDN DDX25 DGKG DGKK DIO3 DIRAS3 DISP3 DKK1 DLGAP3 DLL3 DLL4 DOCK10 DPF1 DPYSL4 DPYSL5 DRAXIN DRD2 DTX1 DUOXA2 DUSP4 ECEL1 ECM1 EDAR EDIL3 EGF EHF ELAPOR1 ELAVL2 ELOVL4 ENHO ENPEP EPHA4 EPHB3 ESAM F2RL2 FAIM2 FAM135B FAM13C FAM222A FAM3B FAM43A FAS FBLN2 FBN1 FER1L6 FLI1 FLRT2 FOXA3 FOXD1 FOXD4 FOXD4L1 FOXP2 FST FSTL4 FSTL5 FXYD5 G0S2 GABRB2 GABRQ GADD45G GALNT17 GALNT9 GAS1 GASK1B GATA3 GATA5 GC GDF15 GDF6 GJA4 GJC2 GLYATL1 GMPR GNG2 GPCPD1 GRIN3A GRM8 H1-2 H2AC11 H2AC6 H2BC11 H2BC12 H2BC12L H2BC18 H2BC21 H2BC4 H2BC5 H2BC6 H2BC8 H2BC9 H3C10 H4C11 H4C14 H4C5 H4C8 H4C9 HAND1 HAPLN1 HAS2 HEPACAM2 HMCN1 HRH1 HS3ST1 HS3ST3B1 HS3ST4 HS6ST3 HTR1B HTR1D HYPK IFI16 IFITM10 IGF1 IGFBP1 IGFBP3 IGFBP4 IGSF10 IL6R INHBB INSM1 IRX2 IRX3 IRX5 ITGA6 ITGA8 ITGA9 ITIH2 ITM2A ITPKB ITPR1 JAKMIP2 KCNF1 KCNH5 KCNJ2 KCNJ5 KCNK5 KCNMA1 KCNN1 KCTD12 KDR KIF19 KIF26B KISS1R KIT KLB KLF4 KLHL14 KLHL4 LAMB3 LGR5 LINGO2 LMO3 LMX1B LOX LRAT LRFN5 LRP1B LRRC4 LRRN3 LRRN4 LUM LYPD3 LYZ MAFB MAGEL2 MAMDC2 MAP1A MAP2K6 MBNL3 MDM2 MECOM MEOX1 MET MEX3B MFAP5 MGAT4C MGAT5B MME MMP12 MMP16 MMP2 MMP9 MRAP2 MSRB1 MSX2 MT1E MT1F MT1X MT2A MYB MYC NAP1L2 NAP1L3 NCALD NCAM1 NCR3LG1 NEGR1 NEUROD1 NEUROG3 NFE2 NFE2L3 NGFR NHLH1 NIBAN1 NID2 NKAIN1 NKAIN2 NKAIN4 NKD1 NKX2-2 NLGN4X NOS2 NOSTRIN NPFFR2 NPNT NPTX1 NPTX2 NPY NPY1R NQO1 NR0B1 NR0B2 NRCAM NRGN NSG1 NTS OLFML2B OPRK1 OSR1 OXGR1 P2RX2 P2RY6 PABPC5 PACSIN1 PAK5 PAPPA PAPPA2 PAX4 PCDH11X PCDH18 PCDH19 PCDH9 PCDHB16 PCDHB2 PCDHGA8 PCDHGC4 PCLO PCP4 PCSK1N PCSK2 PDGFRB PDGFRL PDK4 PDZRN3 PEG10 PERCC1 PGBD5 PHLDA1 PHYHIPL PIK3R1 PIK3R3 PIR PLA1A PLA2G2A PLAAT5 PLAT PLCG2 PLD5 PLIN2 PLPPR1 PMEL PODNL1 PODXL PPP2R2C PPP4R4 PRR5L PRRT4 PRSS12 PRSS2 PSAPL1 PTGDR2 PTGS2 PTH1R PTHLH PTPRG PTPRN PTPRR PTPRZ1 PYY RAPGEF4 RASAL1 RASGRP1 RASSF10 RBMS3 RELN RET RFX6 RGN RGS10 RGS16 RGS2 RGS4 RIMBP3 RIMKLA RNASE1 RNF144B RPP25 RPRM RSPH4A RTN1 RUMY1 RUNX1T1 RXRG S100A9 SACS SCG2 SCG3 SEMA5A SEPTIN3 SERPINA1 SERPIND1 SERPINE2 SERPINI1 SERTM1 SEZ6L SFRP2 SGPP2 SGSM1 SH3RF3 SHISA6 SIM1 SLC16A9 SLC18A2 SLC18A3 SLC1A6 SLC24A3 SLC25A12 SLC26A3 SLC27A2 SLC29A1 SLC2A1 SLC38A3 SLC43A2 SLC6A12 SLC6A2 SLC7A3 SLCO5A1 SLITRK2 SLITRK4 SMIM22 SMIM32 SMOC1 SMOC2 SMPDL3A SNAI2 SORD SOX17 SOX2 SOX21 SP5 SP6 SPDEF SPMIP1 SPNS2 SPOCK1 SPOCK2 SPP1 SPX SQSTM1 SRPX SRPX2 SST SSTR1 ST6GALNAC5 ST8SIA4 STEAP1 STEAP1B STS SULT1E1 SUSD5 SVEP1 SYNPO2 SYPL2 SYT1 SYT14 SYT4 SYT6 SYTL2 TAFA2 TBX18 TBX2 TCEAL2 TENM3 TENT5C TFAP2A TFAP2C TFCP2L1 TFF1 TFF3 TFPI2 THSD7A TIMP3 TLE3 TMEM132D TMEM144 TMEM145 TMEM154 TMEM163 TMEM178B TMEM229A TMEM35A TMPRSS4 TMT1A TMTC1 TNC TNFSF9 TOX TP53I3 TRABD2A TRABD2B TRHDE TRIM24 TRIM50 TRIM55 TSPAN1 TSPAN11 TTR TUNAR TWIST1 UBE2QL1 UCHL1 UCP2 UGT2B10 UGT2B7 UNC5A UPK2 UST VAV3 VCAN VGF VIPR2 VWC2 WNT5A WNT6 XYLB ZACN ZDHHC22 ZFP42 ZNF703 ZNF747

Column: mmc2.xlsx-12h_Up-symbol
Genes (569): ABCA4 ABLIM3 ACBD7 ADAM28 ADAMTS9 ADARB2 ADD2 ADGRB3 ADH1A ADH1B ADH6 AFF2 AGR3 AHRR AKR1B10 AKR1C1 AKR1C2 AKR1C3 AKR1D1 ALCAM ALDH1A3 ALX1 AMACR AMER3 ANKRD65 APCDD1 APOB AR ARC ARHGAP9 ARHGEF15 ARL4A ASB4 ASCL1 ASCL2 ASIC4 ASS1 ATOH1 B3GALT1 B3GALT2 BCL11A BEND6 BEX5 BIK BMP3 BMP5 BMP7 BRCA2 BTN1A1 C14orf132 C1QL1 C1QL3 C1orf21 CABLES1 CABP7 CACNA1E CACNG4 CADM3 CALB2 CAMK1G CAMK4 CAPN6 CCDC69 CCDC87 CD200 CD247 CDCP1 CDH10 CDH13 CDH22 CDH7 CDH9 CDKN1A CEACAM6 CEBPA CEND1 CENPF CFAP107 CFAP47 CFH CGA CHGB CHRM3 CHRNA3 CHRNA5 CHRNB4 CIROZ CLDN18 CLN8 CLXN CNR1 CNTFR COL17A1 COL3A1 COL4A4 COL5A2 COLEC12 CORIN CPA4 CPNE8 CRABP2 CREB3L1 CRH CRMP1 CROT CRTAC1 CXCL12 CXCR4 CYRIA DAB1 DACT2 DCC DCLK1 DCX DDIT4 DDN DDX25 DGKG DGKK DIO3 DIRAS3 DISP3 DKK1 DLGAP3 DLL3 DLL4 DOCK10 DPF1 DPYSL4 DPYSL5 DRAXIN DRD2 DTX1 DUOXA2 DUSP4 ECEL1 ECM1 EDAR EDIL3 EGF EHF ELAPOR1 ELAVL2 ELOVL4 ENHO ENPEP EPHA4 EPHB3 ESAM F2RL2 FAIM2 FAM135B FAM13C FAM222A FAM3B FAM43A FAS FBLN2 FBN1 FER1L6 FLI1 FLRT2 FOXA3 FOXD1 FOXD4 FOXD4L1 FOXP2 FST FSTL4 FSTL5 FXYD5 G0S2 GABRB2 GABRQ GADD45G GALNT17 GALNT9 GAS1 GASK1B GATA3 GATA5 GC GDF15 GDF6 GJA4 GJC2 GLYATL1 GMPR GNG2 GPCPD1 GRIN3A GRM8 H1-2 H2AC11 H2AC6 H2BC11 H2BC12 H2BC12L H2BC18 H2BC21 H2BC4 H2BC5 H2BC6 H2BC8 H2BC9 H3C10 H4C11 H4C14 H4C5 H4C8 H4C9 HAND1 HAPLN1 HAS2 HEPACAM2 HMCN1 HRH1 HS3ST1 HS3ST3B1 HS3ST4 HS6ST3 HTR1B HTR1D HYPK IFI16 IFITM10 IGF1 IGFBP1 IGFBP3 IGFBP4 IGSF10 IL6R INHBB INSM1 IRX2 IRX3 IRX5 ITGA6 ITGA8 ITGA9 ITIH2 ITM2A ITPKB ITPR1 JAKMIP2 KCNF1 KCNH5 KCNJ2 KCNJ5 KCNK5 KCNMA1 KCNN1 KCTD12 KDR KIF19 KIF26B KISS1R KIT KLB KLF4 KLHL14 KLHL4 LAMB3 LGR5 LINGO2 LMO3 LMX1B LOX LRAT LRFN5 LRP1B LRRC4 LRRN3 LRRN4 LUM LY6G5C LYPD3 LYZ MAFB MAGEL2 MAMDC2 MAP1A MAP2K6 MBNL3 MDM2 MECOM MEOX1 MET MEX3B MFAP5 MGAT4C MGAT5B MME MMP12 MMP16 MMP2 MMP9 MRAP2 MSRB1 MSX2 MT1E MT1F MT1X MT2A MYB MYC NAP1L2 NAP1L3 NCALD NCAM1 NCR3LG1 NEGR1 NEUROD1 NEUROG3 NFE2 NFE2L3 NGFR NHLH1 NIBAN1 NID2 NKAIN1 NKAIN2 NKAIN4 NKD1 NKX2-2 NLGN4X NOS2 NOSTRIN NPFFR2 NPNT NPTX1 NPTX2 NPY NPY1R NQO1 NR0B1 NR0B2 NRCAM NRGN NSG1 NTS OLFML2B OPRK1 OSR1 OXGR1 P2RX2 P2RY6 PABPC5 PACSIN1 PAK5 PAPPA PAPPA2 PAX4 PCDH11X PCDH18 PCDH19 PCDH9 PCDHB16 PCDHB2 PCDHGA8 PCDHGC4 PCLO PCP4 PCSK1N PCSK2 PDGFRB PDGFRL PDK4 PDZRN3 PEG10 PERCC1 PGBD5 PHLDA1 PHYHIPL PIK3R1 PIK3R3 PIR PLA1A PLA2G2A PLAAT5 PLAT PLCG2 PLD5 PLIN2 PLPPR1 PMEL PODNL1 PODXL PPP2R2C PPP4R4 PRR5L PRRT4 PRSS12 PRSS2 PSAPL1 PTGDR2 PTGS2 PTH1R PTHLH PTPRG PTPRN PTPRR PTPRZ1 PYY RAPGEF4 RASAL1 RASGRP1 RASSF10 RBMS3 RELN RET RFLNA RFX6 RGN RGS10 RGS16 RGS2 RGS4 RIMBP3 RIMKLA RNASE1 RNF144B RPP25 RPRM RSPH4A RTN1 RUMY1 RUNX1T1 RXRG S100A9 SACS SCG2 SCG3 SEMA5A SEPTIN3 SERPINA1 SERPIND1 SERPINE2 SERPINF1 SERPINI1 SERTM1 SEZ6L SFRP2 SGPP2 SGSM1 SH3RF3 SHISA6 SIM1 SKA1 SLC16A9 SLC18A2 SLC18A3 SLC1A6 SLC24A3 SLC25A12 SLC26A3 SLC27A2 SLC29A1 SLC2A1 SLC38A3 SLC43A2 SLC6A12 SLC6A2 SLC7A3 SLCO5A1 SLITRK2 SLITRK4 SMIM22 SMIM32 SMOC1 SMOC2 SMPDL3A SNAI2 SORD SOX17 SOX2 SOX21 SP5 SP6 SPDEF SPMIP1 SPNS2 SPOCK1 SPOCK2 SPP1 SPX SQSTM1 SRPX SRPX2 SST SSTR1 ST6GALNAC5 ST8SIA4 STEAP1 STEAP1B STS SULT1E1 SUSD5 SVEP1 SYNPO2 SYPL2 SYT1 SYT14 SYT4 SYT6 SYTL2 TAFA2 TBX18 TBX2 TCEAL2 TENM3 TENT5C TFAP2A TFAP2C TFCP2L1 TFF1 TFF3 TFPI2 THSD7A TIMP3 TLE3 TMEM132D TMEM144 TMEM145 TMEM154 TMEM163 TMEM178B TMEM229A TMEM35A TMPRSS4 TMT1A TMTC1 TNC TNFSF9 TOX TP53I3 TRABD2A TRABD2B TRHDE TRIM24 TRIM50 TRIM55 TSPAN1 TSPAN11 TTR TUNAR TWIST1 UBE2QL1 UCHL1 UCP2 UGT2A3 UGT2B10 UGT2B7 UNC5A UPK2 UST VAV3 VCAN VGF VIPR2 VWC2 WNT5A WNT6 XYLB ZACN ZDHHC22 ZFP42 ZNF703 ZNF747
